Gene lists read by software from the paper's tables and supplementary files (Rummagene). Names were converted to human gene symbols, whatever the organism studied; row order is not kept.

Genes (20): CAT, HSPA5, DDX5, RPS7, CALR, EIF4H, HNRNPA3, SRSF2, SRSF3, HNRNPA1, EIF3B, HNRNPK, CAV1, AGER, SRSF1, TPT1, CPOX, SELENBP1, STBD1, PRKCSH
Column: oncotarget-07-14857.nxml--Gene
Caption: transcripts from the same biopsies we investigated expression patterns of genes encoding for the **2**  Comparison of mRNA and protein abundance of selected genes/proteinsCATACAV1RAGESBP1STBD1CALRDDX5EIF3BGLU2BGRP78HEM6HNRPKIF4HROA1ROA3RS7SRSF1SRSF2SRSF3TCTP

Genes (11): STBD1, SRSF2, EIF3B, HSPA5, CALR, TPT1, HNRNPK, CAV1, DDX5, SRSF1, SRSF3
Column: oncotarget-07-14857.nxml--Protein

Genes (1694): LZIC, CILP, HK1, CALU, MYL9, EEF1A1, CPN2, ECM1, PRMT1, ERO1A, GGH, ALG1, SGPL1, NAA50, UBE2N, DDX5, NENF, ALCAM, MGST3, DSC2, UBE2M, CD34, GSK3A, LDHB, TIMP1, TSN, LAMB3, TRIM28, HMGA1, APOL2, SAA2, BLM, FCN3, NCF2, P4HA1, NOP58, ERP29, BUB3, GNAT2, PTPRF, CBR1, SULT2A1, MYO10, HDHD2, SSRP1, HPGDS, EFHD2, NONO, MTCH2, KYNU, SND1, PKP1, PABPN1, PHF5A, GNAO1, MYH6, KPNB1, LPP, EIF3B, CEMIP2, PGP, HNRNPF, HACD3, CD14, EEA1, FKBP7, SLPI, MCM5, TRIM2, ERO1B, CMA1, PGS1, UPF1, SF3B2, GANAB, SULT1A1, FAM3C, CXCL12, AQP1, TMTC3, SF3B3, RAB8B, C6orf58, PMPCB, THOC2, TTC38, MAST2, PFDN6, GGCT, KLK12, PREX2, PTBP1, BST1, CCDC88A, PLIN1, VPS4B, EIF1B, HGS, MYO1B, C1QB, XRCC6, PTPRC, ANXA6, EHD4, TOP2B, GBF1, MMP10, PYGB, ABCF1, MCF2L, SSBP1, HMGB2, SRP72, PTK2, PSMD5, PSMD2, SP100, PDIA3, RGS11, MTBP, RUFY1, ACAT1, HIBCH, TGM3, ARL1, IST1, CRK, ACLY, CAB39, KDM2A, RMDN3, ACSL3, DDX21, TMED7, ACTA1, PTGFRN, MTPN, MCAM, SYNE3, PRELP, HSPA8, POTEE, MYO5C, DIS3, RBBP7, EIF2A, CHP1, FHL2, TPM2, WFDC2, IL36G, FETUB, RAB3C, NAMPT, FYCO1, GNA13, ASNS, BIN1, EHD2, GNPNAT1, CDC42EP4, LUC7L, GRHPR, AP2A2, CRIP1, SF3B5, RAB31, STX7, KIFAP3, SNX1, DOCK8, GAR1, ERP44, PPIL1, AHCY, SF3A1, GPD1L, CLIC2, MMAB, TPP1, ARSA, BCAM, SCG2, OVCA2, PPRC1, NAA38, CHD1L, SNX5, CLPB, AGRN, HDHD3, NME2, ACTN2, LSAMP, PLOD2, FABP4, CISD2, ADH5, FUBP1, EXOC4, FIS1, ACSL4, LUM, ITIH2, FOLR1, ANK1, UBA7, MTDH, TIGAR, TIAL1, RAB14, ERN1, SRPRB, CLIC3, PNMA5, NAT10, COPG2, PRRC1, TEC, PTGIS, APOA2, LIMS1, CELF1, PNPO, SRSF9, SRXN1, KHSRP, PSMF1, ARCN1, SF3B4, PBDC1, RHOG, GRM7, SLMAP, ANXA1, MBOAT7, COPS4, MMP1, SIX3, ALPK3, SPAG9, PUS7, PDCD5, PZP, TMX1, TOP2A, DEFA1, BCAT2, PSMD6, RBM14, PLTP, KIF7, OGDHL, TMED2, TOM1, GATM, PCNP, ACOX3, DCTD, FUBP3, CFAP57, HADHA, NFU1, APOE, TGM2, DDX17, AIP, SCEL, LBP, MGLL, PPOX, FERMT3, NSDHL, S100A6, PALLD, DDAH1, LYN, KTN1, ADPGK, CYB5B, SERPINF1, HINT1, GNAS, PCBP1, LXN, TMED4, XRCC5, MCM4, PMM2, RPE, FKBP5, AP2A1, NNMT, CLSPN, STAT3, GPNMB, BOP1, C1QC, PCSK1, COPG1, PRKRA, THYN1, LYPD3, ARF5, RGS10, HSPB8, HOOK2, PSME4, ILF2, DYSF, PDIA4, CNN3, ASXL2, OCRL, CALB2, EEF2, RO60, PRDX3, SMAP2, HBZ, EVL, BROX, SMG8, HBD, TRADD, TMOD1, VPS26C, CTSG, RNPS1, BAG3, LAMC2, NME1, SPECC1, APEX1, MMP2, TPMT, POLR2C, MMP8, CFHR2, MYH3, SEC13, CYP21A2, IPO9, ALDOC, RLF, C1orf116, SF3A3, ATG7, NQO1, VAPB, CRLF3, VAPA, SDC1, SFXN3, SUGT1, MNDA, PI15, FEN1, CLINT1, MFAP4, HSPB6, HYOU1, DPY30, TIAM2, PARG, ENSA, AHSP, SNW1, TTLL7, PCBP2, ELOB, RFTN1, TOP1, VNN2, ALDH5A1, IPO5, TPM4, MYH7B, ALDH2, CR2, ARF6, TLR5, CSTF1, STK31, TNNI1, CDV3, KLKB1, APMAP, PA2G4, GMPPB, NGRN, SRP54, MYL1, TAP1, ABCD2, ACOX1, PIN1, NUTF2, MMRN1, KRT35, SFXN1, STIP1, TRIP6, VDAC3, CNN1, ITIH4, TUT4, ANXA5, ACOT9, H2AX, GPX1, SPEF2, SRPK1, TERT, PDIA5, KRT82, CD44, NELFA, EPDR1, KIF1A, CAND1, WIZ, MZB1, ABCF3, FHAD1, ILF3, RAB43, LMO7, EEF1D, IFI30, DUOX2, ATP6V1F, KRT7, TRAP1, ANXA2, TRIP12, TMOD3, COPZ1, FUS, RHEB, LETM1, KIF5A, APOD, SF3A2, CTBP2, SLFN5, CRP, HDAC2, EMD, IDH3A, CPVL, COX6C, APOH, XPOT, ERAP2, ACADS, ACAP2, ISOC1, BDH1, RAB18, DNM2, PSME1, VCAM1, SLC25A10, DHRS2, JAK1, TTK, ENAH, REEP5, RSU1, APOBR, ASXL3, NIT2, MYL6, RNASE3, DEK, ILK, DDC, DAG1, ALDH18A1, PURA, PKP3, NUP98, PHPT1, TFAM, GNA12, UCHL3, ENY2, MYG1, CGNL1, NIN, BET1, SGSM3, HLA-F, COPS6, PPT1, DSG2, PIP, HOOK1, SULT1A2, BLVRB, GMFG, U2AF2, TIPRL, FHL3, LDHAL6B, COX7C, AIMP2, GAA, IGFBP3, SNX2, SNX12, UBA1, GNAI2, THEM6, KRR1, AGPS, AP2M1, AP3B2, TXNRD1, SUN2, SRP14, POTEJ, ADH1B, ADA, NIBAN1, ASAP2, DPM1, NPC2, VPS29, PIGL, GLOD4, STK4, AP1B1, MYH7, GTF2I, TFG, MCCC2, BAX, GSTA4, PHB2, WWC1, AMBP, SUSD2, SMAD2, FHL1, CDK6, RAB2A, DCK, RAB3D, RAB21, RDH10, PIMREG, CUTA, MYH9, CLPP, CDKL5, GNA11, PHGDH, ABCE1, PSIP1, CRYM, ACTN4, FKBP4, KNG1, MYH10, SRSF1, ARPIN, CNPY2, DSC3, TTBK1, TPD52L2, AHSG, KRT81, DCTN2, PECR, RRAS2, LCP2, PANK2, HNRNPL, DUOX1, CD63, RAB8A, COTL1, HNMT, EFEMP1, HBG1, LAMB1, IMMT, AZGP1, B3GALT4, OLA1, UFD1, LGMN, COX5A, MCM7, NAPSA, TCEA1, CSPP1, TTC1, DDAH2, SNX9, CDC5L, NID1, VSX2, SRSF6, MTCL1, RAP1B, DDX3X, CNPY3, TMED5, PPIB, CCDC6, DHX15, OXSR1, CUX2, IPO7, IQCE, C12orf57, VAMP3, A1BG, ARPC5, APOC2, CRKL, MYL6B, EMG1, MAGOHB, PMVK, CAPG, GYS1, NIT1, ADO, STK25, NRAP, SMC5, CBR3, PABPC3, CASR, MYO1C, TRA2A, NTPCR, FGL1, VDAC1, SARNP, PAWR, NDRG2, DDX18, MCTS1, PPM1F, BASP1, HSPA9, PARP1, CPLX2, CFHR1, ACTB, NHSL1, HEXB, HAGH, GFM1, RBBP9, RBPMS, MTAP, THOC6, GSX1, POTEF, DDX3Y, CD9, SERPINA1, DCTN3, ADH1A, RHOC, UPP1, MEMO1, MYO5A, PSMD7, SFTPD, GSTM5, FOLR2, MGST1, AP2S1, APOC1, HSD17B10, PLOD3, FARP2, AGL, MYH8, SBF1, DNPEP, PRPS2, CNBP, MTX2, LAMP1, HEXA, CCDC88C, RAB6A, GPC1, SPCS1, CCN5, DUS3L, PDCD11, MRS2, FLT3, CAVIN2, ACBD3, MEAK7, TKT, FHOD3, ADIRF, ASH2L, ISG20, STX12, DBNL, ZNFX1, GLI2, DCAF1, IFIH1, GPD2, LMNA, SURF4, HSDL2, DSG3, AP2B1, SRSF2, DCTN4, SERPINF2, PTGDS, UBE2K, IDH3G, ETFB, ATP5PD, ABCA3, SYNJ2, RNF40, PECAM1, SNTB2, MYH15, GALNS, JCHAIN, PRDX2, ARL8A, AGR3, XPO1, UBE2C, SAFB2, TJP2, F13A1, PREP, MIF, PCNA, MPI, F11R, H2AC25, TIMM50, RALA, MYO5B, SPRY4, SF3B1, MYADM, FDPS, UQCRH, P3H1, APOA1, BZW2, HCK, TWF2, CSK, TOMM40, AIF1, SCN2A, RAP1A, ASAH1, ASPH, SYNC, GALE, EIF3C, GBP1, FGD4, SPRR3, OTUB1, NID2, ISLR, RAB3B, TSFM, ACTC1, PCSK9, PPIH, GMFB, AIMP1, ITLN1, SH2B2, IMPA1, RCN2, GRB2, GPX3, MECP2, ITPA, ABCD3, RETN, DDB1, PABPC4, PGM1, DUT, RAB10, HRG, CLIP1, CR1, DCTN1, IGLL5, STIM1, CENPU, OSTF1, EFHC2, SELENOM, VWA8, PYM1, ASPN, RAP1GDS1, TNS3, COMP, ACTN3, FKBP2, PSPC1, MT-CO2, BCL9L, P4HB, ALDOB, CD55, CPNE1, MX1, ITIH1, MGP, EPS8, ULK4, CIRBP, P3H3, GFPT1, LSP1, CRYAB, CORO7, HLA-DRB3, COPB1, EIF3D, ESAM, MBNL1, RAB7A, DOCK7, UQCRC2, ESYT2, XPNPEP1, CPT1A, ARL6IP5, MGMT, ANXA3, PBLD, SMU1, GCHFR, TPPP, PAK1, S100P, UQCRQ, PPP1R12A, HDAC9, DDOST, FBLN2, ACADM, KCNB2, PRG3, CSTF2, TIMM9, SMC1A, ANXA11, LDHAL6A, BTF3, HNRNPR, PKN1, SAA1, NOM1, TPD52, LEMD2, NDRG1, PTGES2, GNAT3, TBL1Y, CLIC5, EIF2D, CISD1, PGK1, SNX3, PARVA, SACM1L, HLA-DRB4, LMNB1, PURB, DPYD, AOC3, SAE1, ATXN10, UQCRB, LMNB2, FMOD, ERAP1, STK24, IGFBP2, DOCK4, THRB, GSTA1, SLC26A3, NHP2, SERPINA3, HID1, GSTM2, EIF3L, COPB2, TUFM, HSPB1, RAB1B, QDPR, C1QBP, IFIT3, SAFB, PON3, CAV2, RTCB, LAMB2, TET2, RAN, RAB5B, AEBP1, SIAE, HADHB, CLIC1, POTEI, SCPEP1, SDSL, CCL18, MUCL3, MRE11, GBP6, KRT8, XPO7, CELF2, ASXL1, PSMD9, RBM3, SKP1, AMD1, KANK2, NPM1, MAT2B, YKT6, GNS, COX5B, ATG2B, EVPL, LCN2, RPIA, CD36, CAP2, LSM6, CSRP1, FABP5, NMT1, VBP1, NUP93, PLOD1, SPCS2, HLA-DRB5, PYGM, TAF1L, SUMO2, CBX5, GPSM3, PLCL2, CALR, MRC1, APOA4, EIF3I, PTH2, FKBP9, NOP56, ITIH3, TBL1X, HINT2, HCLS1, SLIT3, MT-CYB, RRAS, NUDC, VAC14, ACAA1, NCF4, DDI2, SYBU, CPSF7, CTBP1, SRSF4, TECR, PTPA, NUP54, PCCB, MYH1, DECR1, TRA2B, CHTOP, BCAS2, PPIA, MRTO4, ATOX1, MCM2, LRRC1, RBBP4, VNN1, AGFG1, DERA, SLK, TPT1, GSTP1, RPN2, PDIA6, RAD50, PTMA, EEF1G, MAVS, SNRPD3, HEBP2, SHBG, TNNC2, HMGB1, HBE1, EIF1, SNRPD1, GNAQ, RALY, PPP1CB, ISYNA1, EPB42, EPCAM, LDHC, SRP19, COPS5, GLRX3, PDCD4, BCAP31, FAHD1, DDX6, ACOT7, CYB5A, LBR, MCM6, PADI3, LSM1, MYH2, DRG1, TRPM3, U2AF1, SMOC1, WWC2, ELAVL1, LAMA4, CPNE2, PRDX5, IAH1, ABCB7, ACE, SRC, PUF60, PSME3, HK3, RHOT2, RCN1, G3BP1, SRRT, BPNT1, RAB5C, ERH, LMCD1, STMN1, APEH, SPAG1, SCGN, DNPH1, HEBP1, PEA15, PYCR2, NAAA, DDX10, CNN2, INSR, PLEK, PDK1, CPT1C, CPT2, LSM4, PSMD1, PPM1G, UBA3, LMAN2, AIDA, GSTT1, CDC37, PHIP, LHPP, ACSF2, HNRNPM, MVP, VDAC2, CDK1, RPN1, MYH4, PRPS1, PADI4, ATP5PF, THY1, EIF3K, CTSE, ANXA7, TAF15, UBA6, LRP6, NUCB1, ACAD8, P4HA2, DFFA, LAMP3, NCK1, G6PD, RPGRIP1L, KIF1B, PLPBP, UACA, CD99, PPID, IKBIP, MLEC, DPP3, GATD3, RAB2B, EIF3F, CD177, ALS2, TES, OAS2, ITPRID2, PFDN2, SYCP1, TPM1, GRID1, MOGS, TET3, GMPPA, HTRA2, REL, WDR31, WDR77, EIF3E, ANXA4, MMP12, MANF, LIMA1, HBG2, DCUN1D1, BAZ1B, RAB13, PPIE, FANCA, TYRP1, CSDE1, PPIF, HTRA1, NOLC1, HMGB3, PPBP, ARL3, ARF1, NSF, POLK, IDH3B, IDI1, MT1E, SNTB1, GPRC5A, STAM, NEFM, GALK1, SLIRP, DHRS7, DSG1, LASP1, TBCB, UBL4A, CLU, ATL1, TPRKB, SKIC8, CD2AP, ACSL5, KRT84, PTK7, CBX3, WIPF1, XRN2, UCHL1, CD59, NEK9, CBX1, DHX9, RAB25, MTCL2, NSUN2, PDXK, ATP5PO, PGK2, KIF17, CALCA, FXR1, BLMH, NUBP2, RHOQ, GMPR2, ADH4, RAB35, GPX2, CMC2, SMC3, BID, NLRP5, PALM2AKAP2, TPM3, TMCO1, RPL14, TSNAX, C1S, TANC1, LDHA, IBTK, MYCBP, AIFM1, AOC2, NPL, PSMD8, EDF1, NKTR, TNPO1, C1R, CDC42, PGM5, BRK1, CAV1, TSTD1, HSPA5, PLAUR, NUDT5, RAB1A, SCP2, LTBP2, IGFBP5, PGM2, PIR, HPRT1, GALM, TPPP3, ABI3, CD109, RAB37, CTSA, UMPS, NCEH1, SGTA, STING1, ACSL1, PEBP1, NQO2, MECR, WDR1, SRSF3, TCEA2, STAT1, TAP2, LAMC1, CNDP2, PLD3, DCPS, SPON1, POSTN, ABI1, IGLL1, ARF4, TIMM13, KDM2B, DPP7, IGF2, DAB2, SFPQ, ARRB1, DOCK1, PUDP, PON2, HK2, ARL8B, SUMF2, RCN3, TUBGCP5, MYH11, CSRP2, STBD1, OPA1, ACTN1, THBS2, STOM, NAA10, LSM2, CLSTN1, API5, HMGA2, ADRM1, ICAM1, RCC1, RFPL2, PHB1, JPT1, SRSF5, PXDN, SART3, EEF1B2, ATAD5, PHEX, GSTK1, LSM3, NACA, PDCD6, AHSA1, RER1, BAG2, PRDX6, NUDT4, COPA, IVD, STAU1, MFGE8, TTC23, CD5L, RAB4B, CAVIN1, NAGK, MASP1, EPHA2, GPX4, PABPC1, AP1G1, IFT27, ISG15, NPLOC4, CCAR2, GSTO1, PLIN2, SAP18, UGDH, EIF3A, AP3S1, BCAT1, PPP1CA, COA3, HDHD5, ACYP1, GSDMB, HNRNPC, RTN3, LPXN, KRT85, PTK2B, MARCO, ARPC3, PAFAH1B1, RTCA, CSE1L, DPP4, ARPC4, PPP1R3A, DCN, TCHP, FKBP3, STRAP, PRDX1, PARP4, MYH14, CPSF6, CRYL1, DNA2, TGM4, IL18, SLX4, OLFM4, ALDOA, RBM39, RTN4, TNPO3, HIP1R, PPP2R1A, QSOX1, PML, CEBPE, CAPZB, PRPF19, RAB12, HDAC1, ZAP70, MSH2, ZBTB6, RAB34, SYPL1, VAMP2, ZYX, MTUS1, PARK7, FKBP8, PTBP3, GSTM3, BACC1, GGT5, GAMT, TOMM22, CASP1, VWA1, GSTM4, EIF3M, VPS28, DCXR, CFB, FBLN1, PEPD, ISOC2, BABAM2, PSME2, SYK, PHF19, OAT, SRP68, SNRPD2, LSM7, NEK7, ZMPSTE24, GFAP, UCHL5, RCC2, LSM12, PON1, NCALD, PGAM2, MCM3, HBB, RFX6, VAMP7, SAR1B, PFDN5, C2, INMT, ESYT1, SPCS3, TMED9, HMGCL, LRP5, OAS3, RP1, GSTM1, HYPK, NEFL, GLRX5, DHRS4, CLIC6, PCBP3, GATD1, CLIC4, DLG1, DLD, GNAL, TWF1, POF1B, CILK1, SUMO4, EGFR, HDGF, CKAP4, KIF27, CNTLN, PSMD4, TSC2, PAK2, LMAN1, AGR2, ADK, UBE2I, RBM8A, NUMA1, IL16, HMOX1, FOLR3, ARPC2, EPHA3, CMC1, RAC2, TIMP3, HERC6, RAC1, RAB6B, WBP2, CD38, MX2, UQCRC1, MESD, MAP4, RADIL, TDRD5, SAA4, HNRNPU, RBM4, H1-0, EWSR1, UQCR10, CRIP2, NUP35, GNAI3, DDX4, SNRPA, VGF, RPA1, DDX1, RBMX, GNB1, CIB1, SET, PGAM4, MYOF, SLC25A6, APOC3, ESRP1, CAMP, RAB5A, NLRC4, ACY1, BOLA2, NUDT21, ECI1, NOL3, UPF2, GCC2, HMOX2, HLA-DPB1, KPRP, G3BP2, NEFH, TOMM34, UFC1, SERPINB2, TRAPPC14, ECH1, PLIN3, LSR, ERMP1, HMGN2, TBL2, RAP2B, CAP1, IDE, ORM1, RHOA, ADAR, SRSF7, NUCKS1, SFRP4, PIGR, MATR3, CYCS, CROCC, PYGL, NOP2, MMP9, BANF1, EHD3, MSI2, BPI, NLRP8, TANC2, VASP, AP1M1, PRDX4, COPS8, ELMO1, HAT1, VSIG4, MORC2, QKI, SCFD1, RHOB, PSMD3, GRN, XYLT1, GNAT1, TBCA, RAB15, GNAI1, A2ML1, WASF2, ADD1, TXNL1, ETHE1, BDH2, RNF20, KIF5B, LAD1, VPS35, HM13, EHD1, HNRNPK, H1-10, NUCB2, PEF1, PRG2, NCKAP1, PGAM1, RRBP1, MICU1, SBDS, LIN7C, PRTN3, HACL2, OXR1, C4BPA, RAB4A, CALD1, TBXAS1, DTX3L, RAB32, MYLK, SNX6, CCT6A, MYH13, FLOT1, MAK, TTI1, MICOS13, COASY, KRT83, CPNE3, SFXN2, USO1, BRIP1, LAMP2, CKAP5, NCLN, FYB1, PROCR, FMO3, RAB38, PTGR1, NASP, EFHD1, ETFA, WAS, LTN1, CLOCK, DNM1L, ADH7, SCRN1, PDK4, VPS25, GBP2, VAT1, TEX10, SYAP1, ELOC, FBLN5, ALYREF, GLIPR2, COMT, CETN2, MCAT, ATP5ME, FLOT2, SAR1A, UBFD1, TAPBP, ERVMER34-1, TMOD2, AMOT, HNRNPD, COPE, STT3A, OTOF, TFRC, CCN6, C1QA, HLA-DPA1, FSCN1, DDX42
Column: oncotarget-07-14857-s003.xls-003_ResultMatrix_txt-Spalte1
Caption: adjusted p-values and the area under the receiver operator characteristics curve are presented in **Supplementary Table 2**

Paper: PMC4924757
